Paper: PMC7538001
Gene lists read by software from the paper's tables and supplementary files (Rummagene). Names were converted to human gene symbols, whatever the organism studied; row order is not kept.

Column: cia-15-1831.nxml--Gene
Caption: found to carry disease-causing mutations and two were found to carry uncertain significance variants (**Table 2**)  Genetic and Clinical Information of EOD Patients Carrying Pathogenic and Uncertain Significance VariantsPSEN1APPPSEN2TBK1MAPTTARDBPNOTCH3
Genes (7): APP MAPT NOTCH3 PSEN1 PSEN2 TARDBP TBK1
